Source: Rummagene, which extracts columns of genes from supplementary tables. Genes are given as human symbols even where the study used another organism, and not in the table's order.

Genes (644): ABCD4, ABRA, ABT1, ACAD8, ACADS, ACAP1, ACO2, ACP2, ACTN1, ACTR1A, ACTR5, ACYP1, ADAM29, ADAT2, ADD1, ADGRG6, ADRA2C, ADSL, AFTPH, AGBL2, AIG1, ALOX5AP, ALOXE3, ANGPT1, ANKK1, APLNR, APOBEC3A, APOC1, APOC2, APOC4, APOE, AREL1, ARFGAP2, ARG2, ARHGAP1, ARHGAP15, ARHGEF15, ARL14EP, ARL5B, ARMC3, ASB5, ASZ1, ATG13, ATP5F1C, AURKB, B3GLCT, B3GNT2, BATF, BBOX1, BCL11A, BCO2, BDNF, BLOC1S3, BMI1, BORCS6, BTBD18, BTN1A1, BTN2A1, BTN2A2, BTN3A1, BTN3A2, BTN3A3, C10orf95, C12orf43, C18orf54, C1QTNF4, CABP1, CACNB2, CAMKK2, CAV2, CCDC134, CCDC177, CCDC34, CD2, CDPF1, CELF1, CELF2, CELF4, CEP68, CER1, CERK, CHADL, CHD3, CHRM4, CKAP5, CLASRP, CLP1, CLPTM1, CNOT12, CNTF, CNTROB, COMMD3, COMMD3-BMI1, COQ5, CPS1, CREB3L1, CRY2, CRYZ, CSDC2, CSTPP1, CTC1, CTH, CTNND1, CUEDC2, CYB5D1, CYP2D6, CYP2W1, DCAF5, DCC, DDB2, DERL2, DESI1, DGKZ, DHX33, DHX35, DLST, DMXL1, DNAH2, DNAJB7, DNAJC1, DNAL4, DOCK9, DOK7, DPYS, DRD2, DTWD2, DTX4, EBLN1, EBLN2, EHBP1, EIF2B2, EIF3B, EIF4E3, ELAC1, ELFN1, ELOVL3, EMILIN3, EP300, ERBB4, ERH, ERICH3, ETV1, EXD2, EXOSC7, F2, FAM111A, FAM111B, FAM170A, FAM180B, FARP1, FBXL15, FBXO33, FBXW4, FCF1, FGF8, FNBP4, FOS, FOXP1, FOXP2, FPGT, FPGT-TNNI3K, FSCB, FTMT, FUCA2, FXR2, GABBR1, GALNT16, GATA3, GBF1, GDAP2, GFM1, GJE1, GLB1L3, GLRA3, GLYAT, GLYATL1, GLYATL2, GPM6A, GPR27, GPX5, GPX6, GRK4, GTF2A1, GTPBP1, GTSE1, GXYLT2, H1-1, H1-2, H1-3, H1-5, H1-6, H2AC11, H2AC12, H2AC13, H2AC14, H2AC15, H2AC16, H2AC17, H2AC4, H2AC7, H2AC8, H2BC11, H2BC12, H2BC13, H2BC14, H2BC15, H2BC17, H2BC3, H2BC9, H3C1, H3C10, H3C11, H3C12, H3C2, H3C3, H3C4, H3C6, H3C7, H3C8, H4C1, H4C11, H4C12, H4C13, H4C2, H4C3, H4C4, H4C5, H4C6, H4C7, H4C8, H4C9, HARBI1, HES1, HES7, HFE, HGFAC, HIVEP2, HMGB1, HMGN4, HMMR, HNF1A, HPGD, HSD17B4, HSPH1, HTT, IGSF3, IGSF9B, IL18, INA, INTS1, IPO5, ISCA2, JAM3, JDP2, JOSD1, KATNAL1, KBTBD4, KCNA4, KCNAB3, KCNIP2, KDM2B, KDM6B, KIF15, KIF18A, KIN, KRABD2, L3MBTL1, L3MBTL2, LANCL1, LDB1, LGALSL, LHX8, LIN7C, LOX, LPXN, LRFN5, LRP4, LRRC53, LRRIQ3, LTBP2, LXN, MAD1L1, MADD, MAFB, MAFK, MALRD1, MAN1A2, MAPK4, MAPK8IP1, MAS1L, MAT2B, MCHR1, MDFIC, MDH1, MDK, ME2, MED19, MEDAG, MEI1, MET, METTL15, MEX3C, MGAT3, MIA2, MIEF1, MIS12, MLEC, MLF1, MLH3, MLLT10, MPDZ, MPEG1, MRM2, MRO, MRTFA, MS4A10, MS4A15, MS4A4A, MS4A5, MSANTD1, MSI1, MSRB2, MTCH2, MUC15, MYBPC3, N4BP2L1, NAA38, NAGA, NCAM1, NCAPD3, NDEL1, NDUFA6, NDUFS3, NEBL, NECTIN2, NEGR1, NEK9, NEURL4, NFAM1, NFKB2, NKAPL, NKTR, NNMT, NOLC1, NOP14, NPC2, NPM3, NR1H3, NSUN6, NTM, NUDCD2, NUDT1, NUP160, OASL, ODF4, OGA, OR10C1, OR10Q1, OR10W1, OR11A1, OR12D2, OR12D3, OR14J1, OR1S1, OR1S2, OR2B2, OR2B3, OR2B6, OR2H1, OR2H2, OR2J1, OR2J2, OR2J3, OR2W1, OR5AK2, OR5B17, OR5B2, OR5B21, OR5B3, OR5V1, OR6Q1, OR9I1, OR9Q1, OR9Q2, OSBP, OTUD1, OTX1, OXR1, P2RX3, P2RX4, P2RX7, PACRG, PACSIN3, PAPOLG, PATL1, PCDH9, PDZRN3, PELI1, PER1, PEX3, PFAS, PFKFB3, PGBD1, PGF, PHACTR2, PHETA2, PHF21A, PHF5A, PIGH, PIK3C3, PIP4K2A, PITX3, PKDREJ, PLA2G1B, PLAGL1, PLCG1, PLEKHD1, PLET1, PLXDC2, POLR3H, POM121L2, POP5, PPP1R3A, PPP2R1B, PPP4R2, PPRC1, PRG2, PRG3, PRKN, PROK2, PROX2, PRR16, PRSS16, PSD, PSEN1, PSMC3, PSMG3, PTF1A, PTGER3, PTPMT1, PTPRD, PTPRJ, PTPRT, PTS, PTX3, PVR, QKI, QTMAN, RAB27B, RAD51B, RALGAPB, RANGAP1, RANGRF, RAPSN, RARRES1, RBX1, RDH11, RDH12, RFC3, RGS12, RNF10, RNF113B, RNF222, RPEL1, RPL26, RPS6KL1, RRP7A, RSRC1, RTN4RL2, RXFP2, SCAND3, SCGN, SCHIP1, SEC22C, SEL1L, SELENOH, SERHL2, SERPING1, SERTAD2, SGK2, SGSM3, SH3BP2, SHBG, SHISA8, SHOX2, SIRT4, SKIDA1, SLC15A1, SLC17A1, SLC17A2, SLC17A3, SLC1A4, SLC25A17, SLC25A35, SLC35C1, SLC39A12, SLC39A13, SLC39A9, SLC43A1, SLC43A3, SLC68A1, SLC75A1, SLC7A1, SMAD4, SMDT1, SMTNL1, SNCAIP, SNU13, SNX2, SNX8, SPAG6, SPATA4, SPCS3, SPI1, SPPL3, SPRED2, SREBF2, SRFBP1, SRSF6, SSRP1, ST13, STARD6, STK24, STON2, SUFU, SUN2, SYNDIG1L, SYT4, TAB1, TAF3, TASOR2, TBX15, TCAIM, TCF20, TCF4, TEF, TENM2, TES, TEX12, TEX26, TFEC, TGM4, THSD7A, THYN1, TIMM10, TIPARP, TLX1, TMED10, TMEM102, TMEM106B, TMEM107, TMEM17, TMEM184A, TMEM256, TMEM42, TMEM74, TMPRSS5, TMX2, TNFRSF13C, TNIP2, TNNI3K, TNRC6B, TOB2, TOMM40, TOP1, TRAPPC1, TRAPPC6A, TRAPPC6B, TRIM27, TRIM38, TRIM45, TRIM59, TRIM8, TTC12, TTC38, TTF2, TTLL5, TXNL1, TYW3, UBD, UBE2L6, UBL3, UGP2, UNC119B, USP28, USP34, USPL1, VAMP2, VEGFC, VEPH1, VPS26B, VPS54, VRK2, VRTN, VTA1, VTCN1, VTI1B, VWC2L, WBP1L, WBP2NL, WDPCP, WDR17, WDR3, WDR7, WRAP53, XPNPEP3, XRCC6, YLPM1, YPEL4, ZBTB16, ZC2HC1C, ZC3H7B, ZDHHC21, ZDHHC3, ZDHHC5, ZEB2, ZFP91, ZFPM2, ZFYVE26, ZHX3, ZKSCAN3, ZKSCAN4, ZKSCAN7, ZKSCAN8, ZNF165, ZNF184, ZNF197, ZNF225, ZNF311, ZNF322, ZNF35, ZNF391, ZNF408, ZNF445, ZNF474, ZNF501, ZNF502, ZNF660, ZRANB2, ZSCAN12, ZSCAN16, ZSCAN23, ZSCAN31, ZSCAN9
Column: S0033291726104760sup002.xlsx-S8-Unnamed_1

Genes (645): ABCD4, ABRA, ABT1, ACAD8, ACADS, ACAP1, ACO2, ACP2, ACTN1, ACTR1A, ACTR5, ACYP1, ADAM29, ADAT2, ADD1, ADGRG6, ADRA2C, ADSL, AFTPH, AGBL2, AIG1, ALOX5AP, ALOXE3, ANGPT1, ANKK1, APLNR, APOBEC3A, APOC1, APOC2, APOC4, APOE, AREL1, ARFGAP2, ARG2, ARHGAP1, ARHGAP15, ARHGEF15, ARL14EP, ARL5B, ARMC3, ASB5, ASZ1, ATG13, ATP5F1C, AURKB, B3GLCT, B3GNT2, BATF, BBOX1, BCL11A, BCO2, BDNF, BLOC1S3, BMI1, BORCS6, BTBD18, BTN1A1, BTN2A1, BTN2A2, BTN3A1, BTN3A2, BTN3A3, C10orf95, C12orf43, C18orf54, C1QTNF4, CABP1, CACNB2, CAMKK2, CAV2, CCDC134, CCDC177, CCDC34, CD2, CDPF1, CELF1, CELF2, CELF4, CEP68, CER1, CERK, CHADL, CHD3, CHRM4, CKAP5, CLASRP, CLP1, CLPTM1, CNOT12, CNTF, CNTROB, COMMD3, COMMD3-BMI1, COQ5, CPS1, CREB3L1, CRY2, CRYZ, CSDC2, CSTPP1, CTC1, CTH, CTNND1, CUEDC2, CYB5D1, CYP2D6, CYP2W1, DCAF5, DCC, DDB2, DERL2, DESI1, DGKZ, DHX33, DHX35, DLST, DMXL1, DNAH2, DNAJB7, DNAJC1, DNAL4, DOCK9, DOK7, DPYS, DRD2, DTWD2, DTX4, EBLN1, EBLN2, EHBP1, EIF2B2, EIF3B, EIF4E3, ELAC1, ELFN1, ELOVL3, EMILIN3, EP300, ERBB4, ERH, ERICH3, ETV1, EXD2, EXOSC7, F2, FAM111A, FAM111B, FAM170A, FAM180B, FARP1, FBXL15, FBXO33, FBXW4, FCF1, FGF8, FNBP4, FNDC3A, FOS, FOXP1, FOXP2, FPGT, FPGT-TNNI3K, FSCB, FTMT, FUCA2, FXR2, GABBR1, GALNT16, GATA3, GBF1, GDAP2, GFM1, GJE1, GLB1L3, GLRA3, GLYAT, GLYATL1, GLYATL2, GPM6A, GPR27, GPX5, GPX6, GRK4, GTF2A1, GTPBP1, GTSE1, GXYLT2, H1-1, H1-2, H1-3, H1-5, H1-6, H2AC11, H2AC12, H2AC13, H2AC14, H2AC15, H2AC16, H2AC17, H2AC4, H2AC7, H2AC8, H2BC11, H2BC12, H2BC13, H2BC14, H2BC15, H2BC17, H2BC3, H2BC9, H3C1, H3C10, H3C11, H3C12, H3C2, H3C3, H3C4, H3C6, H3C7, H3C8, H4C1, H4C11, H4C12, H4C13, H4C2, H4C3, H4C4, H4C5, H4C6, H4C7, H4C8, H4C9, HARBI1, HES1, HES7, HFE, HGFAC, HIVEP2, HMGB1, HMGN4, HMMR, HNF1A, HPGD, HSD17B4, HSPH1, HTT, IGSF3, IGSF9B, IL18, INA, INTS1, IPO5, ISCA2, JAM3, JDP2, JOSD1, KATNAL1, KBTBD4, KCNA4, KCNAB3, KCNIP2, KDM2B, KDM6B, KIF15, KIF18A, KIN, KRABD2, L3MBTL1, L3MBTL2, LANCL1, LDB1, LGALSL, LHX8, LIN7C, LOX, LPXN, LRFN5, LRP4, LRRC53, LRRIQ3, LTBP2, LXN, MAD1L1, MADD, MAFB, MAFK, MALRD1, MAN1A2, MAPK4, MAPK8IP1, MAS1L, MAT2B, MCHR1, MDFIC, MDH1, MDK, ME2, MED19, MEDAG, MEI1, MET, METTL15, MEX3C, MGAT3, MIA2, MIEF1, MIS12, MLEC, MLF1, MLH3, MLLT10, MPDZ, MPEG1, MRM2, MRO, MRTFA, MS4A10, MS4A15, MS4A4A, MS4A5, MSANTD1, MSI1, MSRB2, MTCH2, MUC15, MYBPC3, N4BP2L1, NAA38, NAGA, NCAM1, NCAPD3, NDEL1, NDUFA6, NDUFS3, NEBL, NECTIN2, NEGR1, NEK9, NEURL4, NFAM1, NFKB2, NKAPL, NKTR, NNMT, NOLC1, NOP14, NPC2, NPM3, NR1H3, NSUN6, NTM, NUDCD2, NUDT1, NUP160, OASL, ODF4, OGA, OR10C1, OR10Q1, OR10W1, OR11A1, OR12D2, OR12D3, OR14J1, OR1S1, OR1S2, OR2B2, OR2B3, OR2B6, OR2H1, OR2H2, OR2J1, OR2J2, OR2J3, OR2W1, OR5AK2, OR5B17, OR5B2, OR5B21, OR5B3, OR5V1, OR6Q1, OR9I1, OR9Q1, OR9Q2, OSBP, OTUD1, OTX1, OXR1, P2RX3, P2RX4, P2RX7, PACRG, PACSIN3, PAPOLG, PATL1, PCDH9, PDZRN3, PELI1, PER1, PEX3, PFAS, PFKFB3, PGBD1, PGF, PHACTR2, PHETA2, PHF21A, PHF5A, PIGH, PIK3C3, PIP4K2A, PITX3, PKDREJ, PLA2G1B, PLAGL1, PLCG1, PLEKHD1, PLET1, PLXDC2, POLR3H, POM121L2, POP5, PPP1R3A, PPP2R1B, PPP4R2, PPRC1, PRG2, PRG3, PRKN, PROK2, PROX2, PRR16, PRSS16, PSD, PSEN1, PSMC3, PSMG3, PTF1A, PTGER3, PTPMT1, PTPRD, PTPRJ, PTPRT, PTS, PTX3, PVR, QKI, QTMAN, RAB27B, RAD51B, RALGAPB, RANGAP1, RANGRF, RAPSN, RARRES1, RBX1, RDH11, RDH12, RFC3, RGS12, RNF10, RNF113B, RNF222, RPEL1, RPL26, RPS6KL1, RRP7A, RSRC1, RTN4RL2, RXFP2, SCAND3, SCGN, SCHIP1, SEC22C, SEL1L, SELENOH, SERHL2, SERPING1, SERTAD2, SGK2, SGSM3, SH3BP2, SHBG, SHISA8, SHOX2, SIRT4, SKIDA1, SLC15A1, SLC17A1, SLC17A2, SLC17A3, SLC1A4, SLC25A17, SLC25A35, SLC35C1, SLC39A12, SLC39A13, SLC39A9, SLC43A1, SLC43A3, SLC68A1, SLC75A1, SLC7A1, SMAD4, SMDT1, SMTNL1, SNCAIP, SNU13, SNX2, SNX8, SPAG6, SPATA4, SPCS3, SPI1, SPPL3, SPRED2, SREBF2, SRFBP1, SRSF6, SSRP1, ST13, STARD6, STK24, STON2, SUFU, SUN2, SYNDIG1L, SYT4, TAB1, TAF3, TASOR2, TBX15, TCAIM, TCF20, TCF4, TEF, TENM2, TES, TEX12, TEX26, TFEC, TGM4, THSD7A, THYN1, TIMM10, TIPARP, TLX1, TMED10, TMEM102, TMEM106B, TMEM107, TMEM17, TMEM184A, TMEM256, TMEM42, TMEM74, TMPRSS5, TMX2, TNFRSF13C, TNIP2, TNNI3K, TNRC6B, TOB2, TOMM40, TOP1, TRAPPC1, TRAPPC6A, TRAPPC6B, TRIM27, TRIM38, TRIM45, TRIM59, TRIM8, TTC12, TTC38, TTF2, TTLL5, TXNL1, TYW3, UBD, UBE2L6, UBL3, UGP2, UNC119B, USP28, USP34, USPL1, VAMP2, VEGFC, VEPH1, VPS26B, VPS54, VRK2, VRTN, VTA1, VTCN1, VTI1B, VWC2L, WBP1L, WBP2NL, WDPCP, WDR17, WDR3, WDR7, WRAP53, XPNPEP3, XRCC6, YLPM1, YPEL4, ZBTB16, ZC2HC1C, ZC3H7B, ZDHHC21, ZDHHC3, ZDHHC5, ZEB2, ZFP91, ZFPM2, ZFYVE26, ZHX3, ZKSCAN3, ZKSCAN4, ZKSCAN7, ZKSCAN8, ZNF165, ZNF184, ZNF197, ZNF225, ZNF311, ZNF322, ZNF35, ZNF391, ZNF408, ZNF445, ZNF474, ZNF501, ZNF502, ZNF660, ZRANB2, ZSCAN12, ZSCAN16, ZSCAN23, ZSCAN31, ZSCAN9
Column: S0033291726104760sup002.xlsx-S8-Unnamed_8

Paper: PMC13280693
